Gene lists read by software from the paper's tables and supplementary files (Rummagene). Names were converted to human gene symbols, whatever the organism studied; row order is not kept.

Genes (9): SIRT5 SIRT7 SIRT4 ACTB SIRT2 SIRT1 SIRT3 SIRT6 GAPDH
Column: 5841716.f1.docx-0-Gene
Caption: Supplemental Table 1: Primer sequences for qRT-PCR.Supplemental Figure 1: Sirtuin family gene expression in MSCs after passaging.Supplemental Figure 2: Sirtuin family gene expression in MSCs after differentiation into adipocytes and osteoblasts

Paper: PMC5499245
